Paper: PMC11667527
Source: Rummagene, which extracts columns of genes from supplementary tables. Genes are given as human symbols even where the study used another organism, and not in the table's order.

Column: ALZ-20-8470.nxml-TABLE_3-Gene_name
Genes (6): ACOT4 ACOT6 EIF2B2 MIDEAS PTGR2 TOMM40

Column: ALZ-20-8470-s002.xlsx-S5-Unnamed_1
Genes (8): ACOT4 ACOT6 APOE BIN1 EIF2B2 MIDEAS PTGR2 TOMM40

Column: ALZ-20-8470-s002.xlsx-S8-Unnamed_2
Genes (90): ABCA1 ABCA7 ABI3 ACE ADAM10 ADAM17 ADAMTS1 AGRN ANK3 ANKH APH1B APOE APP BCKDK BIN1 BLNK CASS4 CCDC6 CD2AP CD33 CLNK CLU COX7C CR1 CTSB CTSH DOC2A ECHDC3 EED EPDR1 EPHA1 FERMT2 FOXF1 GRN HAVCR2 HLA-DQA1 HLA-DRB1 HS3ST5 ICA1 IDUA IGH IL34 INPP5D JAZF1 KLF16 LILRB2 MAF MINDY2 MME MS4A2 MS4A4A MYO15A NCK2 NTN5 NYAP1 PICALM PLCG2 PLEKHA1 PRDM7 PRKD3 PTK2B RASGEF1C RBCK1 RHOH RIN3 SCIMP SEC61G SHARPIN SIGLEC11 SLC24A4 SLC2A4RG SNX1 SORL1 SORT1 SPDYE3 SPI1 SPPL2A TMEM106B TNIP1 TPCN1 TREM2 TREML2 TSPAN14 TSPOAP1 UMAD1 UNC5CL USP6NL WDR12 WDR81 WNT3

Column: ALZ-20-8470-s002.xlsx-S12-Table_S12_Results_of_significant_and_marginal_rare_coding_aggregates_in_subgroup_analyses
Genes (9): ABCA7 ACOT4 PSEN1 SAMD15 SPTLC2 THAP4 TMEM253 VASH1 ZFP36L1
